Paper: PMC8266212
Gene lists read by software from the paper's tables and supplementary files (Rummagene). Names were converted to human gene symbols, whatever the organism studied; row order is not kept.

Column: Table_3.XLSX-Sheet1-ID
Caption: the GSE47552 dataset, there were 33 up-regulated and 81 down-regulated immune-related mRNAs (Figure 1C). **Supplementary Table 3**  One hundred and thirty-nine abnormally expressed immune-related mRNAs for multiple myeloma in the GSE47552 dataset  Click here for additional data file
Genes (110): A2M, ABCC4, ADIPOR2, ADM, AEN, AKT3, APOBEC3C, APOBEC3F, APOBEC3G, APOD, ARRB1, BCL3, BLNK, BMP5, BMPR1A, BST2, BTK, CAT, CBLB, CCL3, CCL3L3, CCL8, CD19, CD320, CD81, CHUK, CR2, CREB1, CRIM1, CRLF3, CXCL12, DDX17, ELAVL1, ESM1, ESRRG, FABP3, FABP4, FABP5, FAS, FLT3, GBP2, GPI, HGF, HLA-E, HMOX1, HSPA1B, IFITM1, IFNAR1, IGF1, IL10RB, IL12RB2, IL16, IL1RN, IL2RG, INPP5D, IRF1, JAK2, JUND, KITLG, LEPR, LRP1, MAPK14, MICB, NAMPT, NFKBIA, NFKBIE, NFYB, NOD2, NR1D1, NR1H2, NR2C1, NR2C2, NRP1, OSMR, PAK2, PDK1, PIK3CB, PLCG1, PPARA, PSMB8, PSMC3, PSMC6, PSMD1, PSMD4, PSMD5, PSMD6, PTPN6, RABEP1, RAC2, RASGRP3, RFXANK, RFXAP, RNASEL, S100A6, SLC22A17, SLC40A1, SOS1, SOS2, SP1, SYK, TEC, TGFBR3, TMSB10, TNC, TRIM27, UBR1, VCAM1, WNT5A, ZC3HAV1, ZC3HAV1L

Column: Table_2.XLSX-Sheet1-ID
Caption: 139 immune-related mRNAs displayed abnormal expression between multiple myeloma and normal bone marrow specimens (**Supplementary Table 2**)  One hundred and thirty-nine abnormally expressed immune-related mRNAs for multiple myeloma in the GSE6477 dataset  Click here for additional data file
Genes (132): A2M, ABCC4, ADM, AEN, AQP9, AZGP1, AZU1, BLNK, BST2, C3AR1, C5AR1, CALCR, CALCRL, CAMP, CCL18, CCL2, CCL24, CCL27, CCL8, CD14, CD19, CD320, CD4, CD48, CD79A, CD81, CD8A, CDH1, CETP, CKLF, CMA1, CR2, CSF1R, CSF3R, CTSB, CTSG, CTSL, CXCL12, CXCL2, DEFA4, DES, DKK1, EDNRB, ELANE, ESRRG, FABP4, FABP5, FCER1G, FCGRT, FGF13, FOS, GLP2R, GPI, HCK, HGF, HLA-DMA, HLA-DPA1, HLA-DPB1, HLA-DQA1, HLA-DQB1, HLA-DRA, HLA-DRB4, HMOX1, IFITM1, IL10RA, IL18, IL25, IL4R, INHBE, ISG15, ITGB2, JUN, LCN2, LCP2, LGMN, LIFR, LTF, LYZ, MAP2K2, MAP3K8, MBL2, MC4R, MIF, MPO, MSR1, MX1, NOD2, NRG2, NRP1, OPRK1, PDGFC, PGLYRP1, PLTP, PLXND1, PPARG, PPIA, PROCR, PRTN3, PSMB8, PSMC3, PSMD8, PTGER4, PTPRC, RASGRP3, RFX5, RFXANK, RNASE2, RNASE3, ROBO3, S100A12, S100A8, S100A9, S100P, S1PR2, SDC3, SEMA3B, SEMA6B, SLC22A17, SOD1, SYK, TAC1, TAP1, TMSB4X, TNFRSF17, TNFRSF1A, TNFRSF1B, TNFRSF4, TNFSF10, TNFSF13, TYROBP, VCAM1, WNT5A

Column: fmed-08-667525.nxml--ID
Caption: immune-related mRNAs displayed abnormal expression between multiple myeloma and normal bone marrow specimens (Supplementary **Table 2**)  The top 10 up- and down-regulated mRNAs for multiple myeloma in the GSE47552 datasetCCL3IFITM1ADMHGFCCL3L3GBP2IGF1IRF1PSMB8WNT5ABMPR1APDK1SLC40A1CD81RASGRP3VCAM1CXCL12IGKCIGHA1IGHM
Genes (17): ADM, BMPR1A, CCL3, CCL3L3, CD81, CXCL12, GBP2, HGF, IFITM1, IGF1, IRF1, PDK1, PSMB8, RASGRP3, SLC40A1, VCAM1, WNT5A

Column: Table_1.XLSX-Sheet1-AZGP1
Caption: mRNAs were obtained from the Immunology Database and Analysis Portal (ImmPort) database (https://www.immport.org/home) (19). **Supplementary Table 1**  A list of 2,498 immune-related mRNAs  Click here for additional data file
Genes (1360): A2M, ABCC4, ACKR1, ACKR3, ACO1, ACTA1, ACTG1, ACVR1B, ACVR1C, ACVR2A, ACVR2B, ACVRL1, ADA2, ADAR, ADCYAP1R1, ADIPOQ, ADIPOR1, ADIPOR2, ADM, ADM2, ADRB1, ADRB2, ADRM1, AEN, AGER, AGRP, AGT, AGTR1, AGTR2, AHNAK, AIMP1, AKT1, AKT2, AKT3, ALB, AMBN, AMELX, AMH, AMHR2, ANGPT1, ANGPT4, ANGPTL1, ANGPTL2, ANGPTL3, ANGPTL4, ANGPTL5, ANGPTL6, ANGPTL7, ANOS1, ANXA6, AP3B1, APLN, APLNR, APOBEC3A, APOBEC3C, APOBEC3F, APOBEC3G, APOBEC3H, APOD, APOH, APOM, AQP9, AR, ARAF, AREG, ARG2, ARRB1, ARTN, AVP, AVPR1A, AVPR1B, AVPR2, AZU1, B2M, BACH2, BCL10, BCL3, BDNF, BECN1, BID, BIRC5, BLNK, BMP1, BMP10, BMP15, BMP2, BMP3, BMP4, BMP5, BMP6, BMP7, BMP8A, BMP8B, BMPR1A, BMPR1B, BMPR2, BPHL, BPI, BPIFA1, BPIFA2, BPIFA3, BPIFB1, BPIFB2, BPIFB3, BPIFB4, BPIFB6, BPIFC, BRAF, BRD8, BST2, BTC, BTK, C3, C3AR1, C5, C5AR1, C5AR2, C8G, CACYBP, CALCA, CALCB, CALCR, CALCRL, CALR, CAMP, CANX, CARD11, CASP3, CAT, CBL, CBLB, CBLC, CCK, CCL1, CCL11, CCL13, CCL14, CCL15, CCL16, CCL17, CCL18, CCL19, CCL2, CCL20, CCL21, CCL22, CCL23, CCL24, CCL25, CCL26, CCL27, CCL28, CCL3, CCL3L1, CCL3L3, CCL4, CCL4L1, CCL4L2, CCL5, CCL7, CCL8, CCN1, CCN2, CCR1, CCR10, CCR3, CCR4, CCR5, CCR6, CCR7, CCR8, CCR9, CCRL2, CD14, CD19, CD1A, CD1B, CD1C, CD1D, CD1E, CD209, CD22, CD244, CD247, CD28, CD320, CD3D, CD3E, CD3G, CD4, CD40, CD40LG, CD48, CD70, CD72, CD74, CD79A, CD79B, CD81, CD86, CD8A, CD8B, CDC42, CDH1, CDK4, CDNF, CELA1, CER1, CETP, CGA, CGB1, CGB2, CGB5, CGB7, CGB8, CHGA, CHGB, CHIT1, CHP2, CHUK, CIITA, CKLF, CLCF1, CLDN4, CLEC11A, CLEC4M, CMA1, CMKLR1, CMTM1, CMTM2, CMTM3, CMTM4, CMTM5, CMTM6, CMTM7, CMTM8, CNTF, CNTFR, COLEC10, COLEC12, CORT, CR2, CRABP1, CRABP2, CREB1, CRH, CRHR1, CRHR2, CRIM1, CRIPTO, CRIPTO3, CRLF1, CRLF2, CRLF3, CRP, CSF1, CSF1R, CSF2, CSF2RA, CSF2RB, CSF3, CSF3R, CSH1, CSH2, CSHL1, CSK, CSPG5, CSRP1, CST4, CTF1, CTLA4, CTSB, CTSE, CTSG, CTSL, CTSS, CX3CL1, CX3CR1, CXCL1, CXCL10, CXCL11, CXCL12, CXCL13, CXCL14, CXCL16, CXCL17, CXCL2, CXCL3, CXCL5, CXCL6, CXCL8, CXCL9, CXCR2, CXCR3, CXCR4, CXCR5, CXCR6, CYBB, CYLD, CYSLTR1, CYSLTR2, DAXX, DCD, DCK, DDX17, DEFA1, DEFA3, DEFA4, DEFA5, DEFA6, DEFB1, DEFB103A, DEFB103B, DEFB104A, DEFB104B, DEFB105A, DEFB105B, DEFB106A, DEFB106B, DEFB107A, DEFB107B, DEFB108B, DEFB110, DEFB112, DEFB113, DEFB114, DEFB115, DEFB116, DEFB118, DEFB119, DEFB121, DEFB123, DEFB124, DEFB125, DEFB126, DEFB127, DEFB128, DEFB129, DEFB130A, DEFB131A, DEFB132, DEFB134, DEFB136, DEFB4B, DES, DHX58, DKK1, DLL4, DMBT1, DUOX1, DUOX2, EBI3, ECD, ECPAS, EDN1, EDN2, EDN3, EDNRA, EDNRB, EED, EGF, EGFR, EIF2AK2, ELANE, ELAVL1, ELN, ENG, EPGN, EPO, EPOR, EPPIN, ERAP1, ERAP2, EREG, ESM1, ESR1, ESR2, ESRRA, ESRRB, ESRRG, F2R, F2RL1, FABP12, FABP2, FABP3, FABP4, FABP5, FABP6, FABP7, FABP9, FAM3B, FAM3C, FAM3D, FAS, FASLG, FCER1G, FCGR2B, FCGR3A, FCGR3B, FCGRT, FCN2, FGA, FGF1, FGF10, FGF11, FGF12, FGF13, FGF14, FGF16, FGF17, FGF18, FGF19, FGF2, FGF20, FGF21, FGF22, FGF23, FGF3, FGF4, FGF5, FGF6, FGF7, FGF8, FGF9, FGFR1, FGFR2, FGFR3, FGFR4, FGFRL1, FGR, FIGNL2, FLT1, FLT3, FLT3LG, FLT4, FOS, FPR1, FPR2, FSHB, FSHR, FURIN, FYN, GAL, GALP, GALR2, GALR3, GAST, GBP2, GCG, GCGR, GDF1, GDF10, GDF11, GDF15, GDF2, GDF3, GDF5, GDF6, GDF7, GDF9, GDNF, GFAP, GH1, GH2, GHR, GHRH, GHRHR, GHRL, GHSR, GIP, GIPR, GKN1, GLP1R, GLP2R, GMFB, GMFG, GNAI1, GNLY, GNRH1, GNRH2, GNRHR, GPER1, GPHA2, GPHB5, GPI, GPR17, GPR32, GPR33, GRAP2, GRB2, GREM1, GREM2, GRK2, GRN, GRP, GSK3B, GUCA2A, GZMB, HAMP, HBEGF, HCK, HCST, HDAC1, HDGF, HDGFL3, HFE, HGF, HJV, HLA-A, HLA-B, HLA-C, HLA-DMA, HLA-DMB, HLA-DOA, HLA-DOB, HLA-DPA1, HLA-DPB1, HLA-DQA1, HLA-DQA2, HLA-DQB1, HLA-DRA, HLA-DRB1, HLA-DRB3, HLA-DRB4, HLA-DRB5, HLA-E, HLA-F, HLA-G, HMGB1, HMOX1, HNF4A, HNF4G, HRAS, HRG, HSP90AA1, HSP90AB1, HSPA1A, HSPA1B, HSPA1L, HSPA2, HSPA4, HSPA5, HSPA6, HSPA8, HTN1, HTN3, HTR1A, HTR3A, HTR3B, HTR3C, HTR3D, HTR3E, IAPP, ICAM1, ICAM2, ICOS, IDO1, IFI30, IFIH1, IFITM1, IFNA1, IFNA10, IFNA13, IFNA14, IFNA16, IFNA17, IFNA2, IFNA21, IFNA4, IFNA5, IFNA6, IFNA7, IFNA8, IFNAR1, IFNAR2, IFNB1, IFNE, IFNG, IFNGR1, IFNGR2, IFNK, IFNL1, IFNL2, IFNL3, IFNLR1, IFNW1, IGF1, IGF1R, IGF2, IGF2R, IGH, IGK, IGL, IKBKB, IKBKE, IKBKG, IL10, IL10RA, IL10RB, IL11, IL11RA, IL12A, IL12B, IL12RB1, IL12RB2, IL13, IL13RA1, IL13RA2, IL15, IL15RA, IL16, IL17A, IL17B, IL17C, IL17D, IL17F, IL17RA, IL17RB, IL17RC, IL17RD, IL17RE, IL18, IL18R1, IL18RAP, IL19, IL1A, IL1B, IL1R1, IL1R2, IL1RAP, IL1RN, IL2, IL20, IL20RA, IL20RB, IL21, IL21R, IL22, IL22RA1, IL22RA2, IL23A, IL23R, IL24, IL25, IL26, IL27, IL27RA, IL2RA, IL2RB, IL2RG, IL3, IL31, IL31RA, IL32, IL33, IL33R, IL34, IL36A, IL36B, IL36G, IL36R, IL36RN, IL37, IL38, IL3RA, IL4, IL4R, IL5, IL5RA, IL6, IL6R, IL6ST, IL7, IL7R, IL9, IL9R, ILK, INHA, INHBA, INHBB, INHBC, INHBE, INPP5D, INS, INS-IGF2, INSL3, INSL4, INSL5, INSL6, INSR, IREB2, IRF1, IRF3, IRF5, IRF7, IRF9, ISG15, ISG20, ISG20L2, ITGAL, ITGAV, ITGB2, ITK, JAG1, JAG2, JAK1, JAK2, JUN, JUND, KCNH2, KDR, KIR2DL1, KIR2DL2, KIR2DL3, KIR2DL4, KIR2DL5A, KIR2DS1, KIR2DS3, KIR2DS4, KIR2DS5, KIR3DL1, KIR3DL2, KIR3DL3, KITLG, KL, KLKB1, KLRC1, KLRC2, KLRC3, KLRC4, KLRD1, KLRK1, KNG1, KRAS, LACRT, LALBA, LANCL1, LAT, LBP, LCK, LCN1, LCN10, LCN12, LCN15, LCN2, LCN6, LCN8, LCN9, LCNL1, LCP2, LEAP2, LECT2, LEFTY1, LEFTY2, LEP, LEPR, LGMN, LGR4, LGR5, LGR6, LHB, LHCGR, LIF, LIFR, LILRB3, LIMS1, LMBR1, LMBR1L, LOC102724971, LOC105379528, LPA, LRP1, LRSAM1, LTA, LTB, LTB4R, LTB4R2, LTBP1, LTBP2, LTBP3, LTBP4, LTBR, LTF, LYN, LYZ, MALT1, MANF, MAP2K1, MAP2K2, MAP3K14, MAP3K8, MAPK1, MAPK14, MAPK3, MAPK8, MAPT, MARCO, MASP1, MASP2, MAVS, MBL2, MC1R, MC2R, MC3R, MC4R, MCHR1, MCHR2, MDK, MET, MIA, MICA, MICB, MIF, MLN, MLNR, MMP12, MMP9, MPL, MPO, MR1, MSR1, MSTN, MTNR1A, MTNR1B, MUC4, MUC5AC, MX1, MX2, MYDGF, NAMPT, NCK1, NCK2, NCOR2, NCR1, NCR2, NCR3, NDP, NDRG1, NEDD4, NENF, NEO1, NFAT5, NFATC1, NFATC2, NFATC3, NFATC4, NFKB1, NFKBIA, NFKBIB, NFKBIE, NFKBIZ, NFYA, NFYB, NFYC, NGF, NGFR, NLRX1, NMB, NMBR, NOD1, NOD2, NODAL, NOS1, NOS2, NOX1, NOX3, NOX4, NOX5, NPFF, NPPA, NPPB, NPPC, NPR1, NPR3, NPY, NR0B1, NR0B2, NR1D1, NR1D2, NR1H2, NR1H3, NR1H4, NR1I2, NR1I3, NR2C1, NR2C2, NR2E1, NR2E3, NR2F1, NR2F2, NR2F6, NR3C1, NR3C2, NR4A1, NR4A2, NR4A3, NR5A1, NR5A2, NR6A1, NRAS, NRG1, NRG2, NRG3, NRG4, NRP1, NRP2, NRTN, NTF3, NTF4, NTS, NUDT6, OAS1, OASL, OBP2A, OBP2B, OGFR, OGN, OLR1, OPRD1, OPRK1, OPRL1, OPRM1, ORM1, ORM2, OSGIN1, OSM, OSMR, OSTN, OXT, OXTR, PAEP, PAK1, PAK2, PAK3, PAK4, PAK5, PAK6, PCSK1, PCSK2, PDCD1, PDF, PDGFA, PDGFB, PDGFC, PDGFD, PDGFRA, PDGFRB, PDGFRL, PDIA2, PDIA3, PDK1, PDYN, PENK, PF4, PF4V1, PGC, PGF, PGLYRP1, PGLYRP2, PGLYRP3, PGLYRP4, PGR, PGRMC2, PI15, PI3, PIK3CA, PIK3CB, PIK3CD, PIK3CG, PIK3R1, PIK3R2, PIK3R3, PIK3R5, PLA2G2A, PLAAT4, PLAU, PLAUR, PLCG1, PLCG2, PLSCR1, PLTP, PLXNA1, PLXNA2, PLXNA3, PLXNA4, PLXNB1, PLXNB2, PLXNB3, PLXNC1, PLXND1, PMCH, PML, PMP2, PNOC, POMC, PPARA, PPARD, PPARG, PPBP, PPIA, PPP3CA, PPP3CB, PPP3CC, PPP3R1, PPP3R2, PPP4C, PPY, PRDX1, PRDX2, PRF1, PRKCA, PRKCB, PRKCG, PRKCQ, PRL, PRLH, PRLHR, PRLR, PROC, PROCR, PROK1, PROK2, PRTN3, PSMB8, PSMC1, PSMC2, PSMC3, PSMC4, PSMC5, PSMC6, PSMD1, PSMD10, PSMD11, PSMD13, PSMD14, PSMD2, PSMD3, PSMD4, PSMD5, PSMD6, PSMD7, PSMD8, PSME1, PSME2, PSME3, PSPN, PTAFR, PTGDR, PTGDR2, PTGDS, PTGER1, PTGER2, PTGER3, PTGER4, PTGFR, PTGS2, PTH, PTH1R, PTH2, PTH2R, PTHLH, PTK2, PTK2B, PTN, PTPN11, PTPN6, PTPRC, PTX3, PYY, QRFP, R3HDML, RABEP1, RABEP2, RAC1, RAC2, RAC3, RAET1E, RAET1G, RAET1L, RAF1, RARA, RARB, RARG, RASGRP1, RASGRP3, RBP1, RBP2, RBP4, RBP5, RBP7, REG1A, REG3G, RELA, RELB, RETN, RETNLB, RFX5, RFXANK, RFXAP, RHOA, RIGI, RLN1, RLN2, RLN3, RNASE2, RNASE3, RNASE7, RNASEL, ROBO1, ROBO2, ROBO3, RORA, RORB, RORC, RSAD2, RXFP1, RXFP2, RXFP3, RXRA, RXRB, RXRG, S100A1, S100A10, S100A11, S100A12, S100A13, S100A14, S100A16, S100A2, S100A3, S100A5, S100A6, S100A7, S100A7A, S100A8, S100A9, S100B, S100G, S100P, S100Z, S1PR1, S1PR2, SAA1, SAA2, SBDS, SCG2, SCGB3A1, SCT, SCTR, SDC1, SDC2, SDC3, SDC4, SECTM1, SEMA3A, SEMA3B, SEMA3C, SEMA3D, SEMA3E, SEMA3F, SEMA3G, SEMA4A, SEMA4B, SEMA4C, SEMA4D, SEMA4F, SEMA4G, SEMA5A, SEMA5B, SEMA6A, SEMA6B, SEMA6C, SEMA6D, SEMA7A, SEMG1, SEMG2, SERPINA3, SERPIND1, SFTPA1, SFTPA2, SFTPD, SH2D1A, SH2D1B, SH3BP2, SHC1, SHC2, SHC3, SHC4, SKIC2, SLC10A2, SLC11A1, SLC22A17, SLC29A3, SLC40A1, SLIT1, SLIT2, SLPI, SLURP1, SOCS1, SOCS3, SOD1, SORT1, SOS1, SOS2, SP1, SPAG11A, SPAG11B, SPINK5, SPP1, SRC, SST, SSTR1, SSTR2, SSTR5, STAB2, STAT1, STAT3, STC1, STC2, STING1, SYK, SYTL1, TAC1, TACR1, TAFA1, TAFA2, TAFA3, TAFA4, TAFA5, TANK, TAP1, TAP2, TAPBP, TAPBPL, TBK1, TCF7L2, TCHHL1, TEC, TEK, TFR2, TFRC, TG, TGFA, TGFB1, TGFB2, TGFB3, TGFBR1, TGFBR2, TGFBR3, THBS1, THPO, THRA, THRB, TIE1, TINAGL1, TK2, TKFC, TLR1, TLR2, TLR3, TLR4, TLR7, TLR8, TMPRSS6, TMSB10, TMSB15A, TMSB15B, TMSB4X, TMSB4Y, TNC, TNF, TNFAIP3, TNFRSF10A, TNFRSF10B, TNFRSF10C, TNFRSF10D, TNFRSF11A, TNFRSF11B, TNFRSF12A, TNFRSF13B, TNFRSF13C, TNFRSF14, TNFRSF17, TNFRSF18, TNFRSF19, TNFRSF1A, TNFRSF1B, TNFRSF21, TNFRSF25, TNFRSF4, TNFRSF6B, TNFRSF8, TNFRSF9, TNFSF10, TNFSF11, TNFSF12, TNFSF13, TNFSF13B, TNFSF14, TNFSF15, TNFSF18, TNFSF4, TNFSF8, TNFSF9, TOR2A, TPM2, TPT1, TRAF3, TRH, TRHR, TRIM22, TRIM27, TRIM5, TRPC4AP, TSHB, TSHR, TSLP, TUBB3, TXK, TXLNA, TYK2, TYMP, TYROBP, UBR1, UBXN1, UCN, UCN2, UCN3, ULBP1, ULBP2, ULBP3, UMODL1, UNC93B1, UTS2, UTS2B, VAV1, VAV2, VAV3, VCAM1, VDR, VEGFA, VEGFB, VEGFC, VEGFD, VGF, VIM, VIP, VIPR1, VIPR2, VTN, WFDC2, WFIKKN1, WNT5A, XCL1, XCL2, XCR1, ZAP70, ZC3HAV1, ZC3HAV1L, ZYX
